Paper: PMC3525720
Gene lists read by software from the paper's tables and supplementary files (Rummagene). Names were converted to human gene symbols, whatever the organism studied; row order is not kept.

Column: NIHMS393884-supplement-1.pdf-2-Unnamed_0
Caption: in expression of Pdgfa (Figure 1G), but not Pdgfb (Figure 1H), Vegfa, or Vegfb (**Supplementary Figure S1A and B**)
Genes (14): ACVR1 ACVR2A BMP2 BMPR1A BMPR1B BMPR2 GAPDH PDGFA PDGFB PDGFRA PDGFRB SMAD1 SMAD5 SP1

Column: NIHMS393884-supplement-1.pdf-3-BMP4
Caption: in expression of Pdgfa (Figure 1G), but not Pdgfb (Figure 1H), Vegfa, or Vegfb (**Supplementary Figure S1A and B**)
Genes (6): BMP7 HMBS PDGFA SMAD1 SMAD5 SP1
